Paper: PMC8397629
Gene lists read by software from the paper's tables and supplementary files (Rummagene). Names were converted to human gene symbols, whatever the organism studied; row order is not kept.

Column: 10354_2021_Article_848.nxml--Gen
Caption: „Valosin containing protein“ (VCP) und „charged multivesicular body protein 2b“ (CHMP2B) zu nennen ([70, 7**1**)C9orf72GRNMAPTVCPTARDBPFUSCHMP2BSQSTM1TBK1UBQLN2
Genes (10): C9orf72, CHMP2B, FUS, GRN, MAPT, SQSTM1, TARDBP, TBK1, UBQLN2, VCP
